Gene lists read by software from the paper's tables and supplementary files (Rummagene). Names were converted to human gene symbols, whatever the organism studied; row order is not kept.

Genes (11): CYP3A5, CYP2D6, CYP2C9, CYP2B6, CYP3A4, CYP1A2, CYP2E1, CYP2C19, CYP2C8, CYP2A6, FMO3
Column: fchem-08-00539.nxml--Enzyme_preparation
Caption: isozymes in their natural composition, were used as positive controls. Results are given in **Table 4**  Detection of the 4F-MDMB-BINACA phase I metabolites (metabolite IDs correspond to Table 1) in in vitro incubations containing 1 out of 11 monooxygenase isozymes, respectively, or pooled human liver microsomes (pHLM)CYP1A2CYP2A6CYP2B6CYP2C8CYP2C9CYP2C19CYP2D6CYP2E1CYP3A4CYP3A5FMO3pHLM

Paper: PMC7380166
